Paper: PMC10729821
Source: Rummagene, which extracts columns of genes from supplementary tables. Genes are given as human symbols even where the study used another organism, and not in the table's order.

Column: joces-137-261258-Dataset3.xlsx-Final_dest-Gene_name
Caption: Click here for additional data file
Genes (727): AARS1, ABCE1, ABCF1, ABI1, ACACA, ACADVL, ACAT1, ACAT2, ACLY, ACO1, ACOT7, ACSF2, ACSL3, ACSL4, ACSS2, ACTB, ACTN1, ACTN4, ACTR2, ADK, ADSS2, AGFG1, AGR2, AHCY, AHNAK, AIMP2, ALDH18A1, ALDH1A1, ALDH1L1, ALDOA, ALDOC, ALYREF, ANK3, ANXA1, ANXA10, ANXA11, ANXA2, ANXA5, ANXA7, AP1G1, AP1M2, AP1S1, AP2B1, AP3B1, APEX1, APIP, APRT, ARF4, ARF6, ARFGAP1, ARFGAP2, ARFGAP3, ARFIP1, ARFIP2, ARHGAP1, ARHGDIA, ARL1, ARL8B, ARPC2, ARPC4, ASMTL, ASNS, ATG4B, ATIC, ATP1A1, ATP1B1, ATP2A2, ATP5F1A, ATP5F1B, ATP5PB, ATP5PO, ATP6V1A, ATP6V1B2, ATP7A, ATP7B, BAIAP2, BAIAP2L1, BAK1, BAX, BCAT1, BGN, BPNT1, BSG, BUB3, C1orf116, CA2, CACYBP, CAND1, CANX, CAP1, CAPG, CAPN1, CAPN2, CAPNS1, CAPZA1, CAPZA2, CAPZB, CASK, CASP8, CAT, CAVIN1, CBS, CCAR2, CCT2, CCT3, CCT4, CCT5, CCT6A, CCT7, CCT8, CD151, CD44, CD46, CD63, CD82, CD9, CDC37, CDC42, CDH1, CDK11B, CDK6, CHAF1A, CIAPIN1, CIRBP, CISD2, CLDN1, CLDN2, CLDN3, CLDN7, CLIC1, CLINT1, CLTA, CLTC, CLU, CNDP2, CNN3, CNOT12, CNP, COPA, COPB1, COPB2, COPG1, CORO1B, CORO1C, CPD, CPNE1, CPNE3, CPOX, CPT1A, CRIP2, CRYZ, CSDE1, CSE1L, CSNK1A1, CSRP1, CSTB, CTBP2, CTNNA1, CTNNB1, CTR9, CTTN, CXADR, CYB5R3, CYP1B1, CYP51A1, DAG1, DARS1, DBNL, DCXR, DDX1, DDX17, DDX23, DDX39A, DDX39B, DDX3X, DDX5, DDX6, DGKA, DHX15, DHX9, DKC1, DLG1, DNAJC5, DNM1L, DNM2, DPYD, DPYSL2, DSP, DYNLL2, ECHS1, EEF1D, EEF1G, EEF2, EFNB1, EHD1, EHD4, EIF1AX, EIF2A, EIF2B4, EIF2S1, EIF2S2, EIF2S3, EIF3A, EIF3B, EIF3C, EIF3D, EIF3E, EIF3G, EIF3I, EIF3L, EIF4A1, EIF4A2, EIF4A3, EIF4E, EIF4H, EIF5B, EIF6, EIPR1, ELMO3, EML4, ENO1, EPCAM, EPRS1, EPS8, EPS8L1, EPS8L2, ERBB2, ERMP1, ERO1A, ETF1, ETFA, EWSR1, EZR, F11R, FARSA, FARSB, FASN, FBL, FDPS, FERMT2, FH, FHL2, FKBP4, FKBP8, FLII, FLNA, FLNB, FRG1, FUBP3, FUS, FXR1, G3BP1, G6PD, GAK, GCLC, GDI2, GFPT1, GK, GLOD4, GLRX3, GMPS, GNA11, GNAI2, GNAI3, GNAQ, GNAS, GNB1, GNB2, GNPDA1, GOPC, GOSR1, GPD2, GSPT1, GSR, GTF2I, H2BC3, H3C10, H3C15, HADH, HADHA, HADHB, HARS1, HAT1, HDLBP, HGS, HK1, HK2, HMOX2, HNRNPA0, HNRNPA1, HNRNPA2B1, HNRNPA3, HNRNPD, HNRNPDL, HNRNPF, HNRNPH1, HNRNPH2, HNRNPH3, HNRNPL, HNRNPM, HNRNPR, HNRNPU, HNRNPUL1, HNRNPUL2, HP1BP3, HPRT1, HSD17B10, HSD17B12, HSP90AA1, HSP90AB1, HSP90B1, HSPA4, HSPA5, HSPA9, HSPD1, HSPH1, HTATSF1, IARS1, IDE, IDH2, IGF2BP1, ILF2, ILF3, IMMT, IMPDH2, INF2, IPO5, IPO7, IQGAP1, IST1, ITGA2, ITGA3, ITGAV, ITGB1, ITGB3, ITGB4, IWS1, KARS1, KCTD14, KHDRBS1, KHSRP, KPNB1, KRT18, KRT19, KRT7, LAD1, LAMP1, LAMP2, LANCL1, LASP1, LDHA, LDHB, LEO1, LGALS3, LGALS3BP, LIMA1, LLGL1, LLGL2, LMAN2, LMNA, LMNB1, LPCAT3, LPP, LRPPRC, LRRC59, LSM14A, LSR, LTA4H, LUC7L2, M6PR, MACROH2A1, MAP2K1, MAPK1, MAT2A, MCCC1, MCM2, MCM3, MCM5, MCM6, MDH1, METAP1, MGST1, MGST3, MICU2, MNDA, MOV10, MPST, MRPL37, MSN, MT-CO2, MTHFD1, MUC1, MYBBP1A, MYH9, MYO1C, MYO6, NAA40, NARS1, NAT10, NCSTN, NDRG1, NIBAN2, NIFK, NMT1, NONO, NOP56, NOP58, NPEPPS, NPLOC4, NPM1, NQO1, NRDC, NUCLEOLIN, OAT, OCLN, OLA1, OSBP, OSBPL3, OTUB1, PABPC1, PABPC4, PACSIN2, PAF1, PAFAH1B1, PAICS, PAPSS1, PAPSS2, PARP1, PBDC1, PC, PCBP1, PCCA, PCCB, PCNA, PCYT2, PDCD6IP, PDHA1, PDHB, PDIA3, PDIA4, PDIA6, PDLIM1, PDLIM5, PDXDC1, PEBP1, PFAS, PFKL, PFKP, PGAM4, PGAM5, PGD, PGK1, PGM1, PHB1, PHB2, PHYHIPL, PI4K2A, PICALM, PIGO, PIGR, PIP4P1, PIR, PKM, PKP2, PKP3, PLCB3, PLEC, PLIN3, PLS1, PLS3, PNP, PPA1, PPAT, PPID, PPP1CB, PPP2R2A, PRDX1, PRDX2, PRKAR1A, PRKAR2A, PRMT1, PSMA2, PSMA5, PSMA6, PSMB5, PSMC1, PSMC2, PSMC5, PSMD11, PSMD12, PSMD13, PSMD2, PSMD3, PSMD5, PSMD6, PSMF1, PSMG2, PTBP1, PTER, PTGR1, PTPA, PTPN1, PTPN11, PTRH2, PXN, PYGB, PYROXD1, RAB10, RAB14, RAB18, RAB1B, RAB21, RAB25, RAB5B, RAB7A, RACK1, RALB, RAN, RAP2C, RARS1, RBBP7, RBM39, RBM47, RBMX, RCC1, RCC2, RHOC, RIPK1, RNH1, RNPEP, RPL10A, RPL10L, RPL11, RPL12, RPL13, RPL13A, RPL18, RPL18A, RPL22, RPL23, RPL24, RPL26, RPL27, RPL27A, RPL3, RPL30, RPL31, RPL35A, RPL4, RPL5, RPL6, RPL7, RPL7A, RPL8, RPL9, RPLP0, RPN1, RPN2, RPS10, RPS11, RPS12, RPS14, RPS15A, RPS16, RPS18, RPS19, RPS20, RPS23, RPS24, RPS25, RPS26, RPS3, RPS3A, RPS4X, RPS6, RPS7, RPS8, RPS9, RPSA, RRAS, RRM1, RSU1, RTCB, RTN3, RTN4, RUVBL1, RUVBL2, SCP2, SCRN3, SDC1, SDC4, SDCBP, SDHA, SEC22B, SEC23B, SEC23IP, SEC24C, SEC31A, SEC61B, SELENBP1, SERBP1, SERPINB1, SERPINB6, SERPINH1, SFN, SFPQ, SFXN1, SH3GL1, SH3GLB1, SLC12A2, SLC25A13, SLC25A5, SLC3A2, SLC5A3, SLITRK4, SLTM, SMAP1, SND1, SNRPD2, SNRPD3, SNX2, SNX27, SNX9, SPTBN1, SPTLC1, SPTLC3, SRC, SRI, SRP68, SRP72, SSR4, SSRP1, STAT3, STOM, STRAP, STX16, STX7, SUB1, SUCLA2, SUGT1, SULT1A1, SULT1C4, SUPT16H, SUPT5H, SYAP1, SYNCRIP, SYPL1, TAGLN2, TALDO1, TARDBP, TBC1D23, TCP1, TES, TFG, THOP1, TIGAR, TIPRL, TJP2, TKT, TM9SF2, TMED5, TMPO, TNPO1, TNPO3, TNRC6B, TOM1, TOP1, TPM3, TRAP1, TRIP13, TSG101, TSLIG3B, TSN, TTLL12, TUBA1A, TUBA4A, TUBB, TUBB2B, TUBB4B, TUBB6, TUFM, TWF1, TWF2, TXNL1, U2AF2, UAP1L1, UBA1, UBA2, UBE2L3, UBTF, UBXN4, UGDH, UPF1, UPP1, UQCRC1, UQCRC2, USP14, USP4, USP5, UTRN, VAPA, VARS1, VASP, VAT1, VCL, VCP, VDAC1, VDAC2, VDAC3, VIM, VPS26A, VPS29, VPS35, VPS45, WARS1, WBP2, WDR1, WDR11, XPO1, YBX1, YES1, YWHAB, YWHAE, YWHAH, YWHAQ, ZC3H18, ZDHHC5
